Gene lists read by software from the paper's tables and supplementary files (Rummagene). Names were converted to human gene symbols, whatever the organism studied; row order is not kept.

Genes (10): ZNF717 MUC16 MUC6 ANKRD36 MUC3A MUC19 MUC4 PDE4DIP HLA-DRB1 HLA-DRB5
Column: 2377.nxml-Table_2-GRCh37

Genes (10): ZNF880 MUC6 ZNF717 MUC4 MUC19 MUC16 HLA-DRB5 HLA-DRB1 GOLGA6L6 MUC3A
Column: 2377.nxml-Table_2-T2T-CHM13

Genes (10): MUC5AC MUC4 MUC17 AHNAK2 HLA-DRB1 NACA MAGEC1 MUC2 MUC19 IGFN1
Column: 2377.nxml-Table_2-Unnamed_4

Genes (87): OR8U1 ZNF717 TCP11 IGFN1 CIMIP2B CAPRIN2 MACF1 HLA-DRB1 PWWP2A CTHRC1 PNLIPRP2 TUSC3 PBRM1 TICAM1 PLCB3 CPA5 CFD RBIS GREP1 KRTAP10-1 COL14A1 FLT4 PBOV1 GSTT2 PRKRA DHRS11 TRAPPC2L XRRA1 NME1-NME2 RPSA2 PIERCE1 PKD1L3 KIR3DL2 ZNF567 KMT2D ZNF77 IRF5 GEN1 POU2AF3 ORM1 SIRPA SCART1 BMAL1 ZFYVE19 ZNF527 TNFSF8 CCDC134 ZNF880 MANF CHRNA4 THNSL2 GIPC3 PTP4A1 CGB7 CCR5 ATXN2L BCAR3 ZXDA ZNF195 LNPEP ZNF544 TAS2R19 ZNF578 ERAP1 ZNF3 POU5F1 ARPC5L NTRK3 TAF8 HNRNPCL4 DDTL PABPN1L MUC4 SPMIP5 ZSCAN21 CCDC7 CA8 ZDHHC11 CEP20 KRT14 ELOB VTA1 CCDC121 PTCHD3 RRM2B ITPR3 KIAA1958
Column: Supplemental_Tables.xlsx-S5-Unnamed_4

Genes (98): ZXDA ZNF514 ORM1 ELOB TSC2 TAF8 PABPN1L ZSCAN21 SPTBN5 MUC3A PKD1L3 MUC22 MUC5AC KRTAP10-1 JSRP1 N4BP2L1 CCDC138 GIPC3 CDCP2 ZNF3 PALD1 DHRS11 RASSF3 TCP11 CPNE1 TNFSF8 ARPC5L BCAR3 VTA1 CCDC7 HRCT1 PWWP2A XRRA1 ABCA1 MOGAT2 CIMIP2B SPATA31F3 PPEF1 ZNF527 OR8G1 COL14A1 PVRIG MRPS34 OR5L1 KIAA1958 DHRS4L2 ZDHHC11 TMEM216 RBIS NME1-NME2 TRIOBP INF2 ITGB1 MRPL42 DYNLT5 CDH17 TP53I13 FLT4 CTHRC1 MAOA CA8 PBOV1 LOC102723407 CHRNA7 OR4D10 SIRPA AMZ2 CCDC92 MUC4 PTP4A1 EDARADD A4GALT PBRM1 ZFYVE19 KRTAP4-7 AS3MT CGB7 PTCHD3 CCDC134 PRKRA HSF1 ZNF717 CPNE7 ZNF567 CILK1 IRF5 KRT14 ERAP1 OR8G3 POU5F1 OR8U1 KRTAP4-8 PNLIPRP2 CPA5 TBC1D31 TMEM255B ZNF544 ATXN2L
Column: Supplemental_Tables.xlsx-S5-Unnamed_11

Genes (88): PRKRA ZNF875 CCDC78 NTRK2 LNPEP C1orf56 ZNF567 FBXW12 SCART1 PTCHD3 XIRP2 P3R3URF-PIK3R3 TMEM255B HLA-DRB1 METTL13 SEC24C ABCA10 TEKTL1 CPNE7 ZFYVE19 TNFSF8 GOLGA6L7 CHRNA4 KIAA1958 MUC5AC CA8 POU5F1 SCYGR6 ENTPD2 MUC3A TAF8 OR1R1 ADAT2 ATXN2L CDCP2 TMEM216 ZNF578 NAV2 NHSL3 POU2AF3 ELOB GREP1 VMO1 RANBP6 PTP4A1 INTS3 NME1-NME2 COL14A1 SRA1 ZNF3 DHRS4L2 AS3MT TICAM1 ZNF544 SMOX DHRS11 GPRIN1 PBOV1 SLC5A9 HLA-DPB1 GIPC3 OR8U1 BCAR3 TEX51 NACAD MRPS34 ABCA13 WT1 TRIM51G RBIS CCDC7 ARPC5L PABPN1L PCED1A RNF133 LOC102723407 FOXD4 ERAP1 MPPED1 CHIT1 OR5L2 KRTAP4-8 CGB7 PRMT2IP SIRPA OR8H2 ZNF880 TCP11
Column: Supplemental_Tables.xlsx-S5-Unnamed_18

Paper: PMC12581843
